Paper: PMC5588926 (part 2 of 2)
Gene lists read by software from the paper's tables and supplementary files (Rummagene). Names were converted to human gene symbols, whatever the organism studied; row order is not kept.

Column: supp_gad.301937.117_Supplemental_Table1.xls-S1_MS_data-Unnamed_9
Caption: Supplemental Material
Genes (1878): FKBP3, B2M, SERPINB8, UAP1L1, LFNG, STMN2, PDAP1, SPART, ACTR1B, SNRPG, VEGFC, COL5A3, AASDHPPT, TMOD3, ANG, USP9X, PRSS2, GDF15, LAMP1, IGFBP5, COPB2, MAP1LC3B, IFT25, VAC14, PRKAG1, GID8, HIBCH, COMMD9, PRNP, LPL, TMPO, PZP, FAH, FUCA1, RPS24, DCTN1, SEC23B, BPGM, H2AC20, EXTL2, TPI1, HNRNPH2, ITGA2, NUFIP2, ULBP2, RTRAF, CRIM1, SFPQ, COPS6, PPIC, RPS21, MPST, NSFL1C, KHSRP, PFDN2, EIF3D, ALDH1A3, TOLLIP, GCSH, L1CAM, B3GNT7, AP1B1, LAMC2, HSPH1, HNRNPL, CHST12, SWAP70, DNM1L, DHX9, PGM2L1, APOBEC3G, RPL24, DKK1, ARPC4, NDUFV2, THRAP3, PSAT1, FAM114A1, BLVRB, LMNA, NUP98, HSPA5, TIGAR, HLA-DRA, KCTD12, ACTR3, ADH5, ALDH18A1, RARS1, TSN, SBDS, XPNPEP1, CLIC1, UPF1, PIGR, SREK1, FST, TALDO1, BMP1, ATP6V1B2, OLFML3, GMPPA, ITPA, RPL6, CDK2, LHPP, LRRFIP1, CNOT1, COL11A2, CUL4A, DDB1, CRYZL1, BTF3, SPP1, UBL4A, IL4I1, PPP1CA, CANT1, PURB, GSTO1, CHID1, DCTD, UFC1, GBP1, CRNN, RARRES2, BCAT1, TNC, EIF4A3, CLTB, NAP1L4, PRKACB, GBA1, CHST3, MAPK14, RPS23, TP53I3, IPO5, RPLP0, AP1G1, CDK6, CCT8, MAP4, PPP1R12A, CAPS, COL15A1, CDK1, SEPHS1, FBXL17, EIF2B4, YWHAH, PGRMC1, RAC1, RAD23B, ANP32B, EFNA5, SRP14, POLR1A, SF3B4, MRTO4, PTX3, AKR1B1, CKS1B, CHST11, ATRN, SEMA3C, AP2A2, PPID, SNRPD1, RPA2, WDR82, COPG2, COX6B1, RAB5C, ARHGAP1, FAHD2A, BID, GPS1, PLD3, PCBP1, SUB1, CPD, BPNT1, RBBP7, HDDC2, STX7, BAG6, USP39, DNAJC8, RRAGD, TAGLN2, BZW1, PSMC4, PPP2CA, PRPSAP1, NASP, WARS1, CYRIB, NPLOC4, FERMT2, FASN, KPNA4, ADSL, STMN1, PTPRJ, NUP43, ELAVL1, MIA, HNRNPR, RPL15, BROX, QPCT, MMP1, DDX21, FKBP1A, IDUA, UBA5, ACSL3, TAF15, PPP4C, PLOD3, GNAI2, UCK2, MAN1B1, SART3, FCHO2, HMGA2, BCL2L1, AFDN, ARL3, GLS, HMGB1, YBX1, UBAP2L, VWA1, LIPM, THBS2, NT5C, ENPP1, ELOC, HMGCS1, EIF4A2, CRKL, TARS1, STATH, HSPB1, SMC4, CCL2, CPQ, BTF3L4, GNAQ, STAU1, S100A6, ACLY, CST1, EHD1, SUPT16H, PPIA, TOMM34, BCCIP, SSBP1, LRRC47, UBA6, PLBD2, NIBAN2, ERO1A, DYNLL1, PDCD10, ETFA, EPM2AIP1, MED4, HNF1B, FRAS1, PAK2, ESD, ARMC10, ANXA5, PSMB5, ACAA1, MIF, SMPDL3A, PREP, RPL5, CUL5, AKAP12, EZR, RECQL, MACROH2A1, MYO1C, QSOX2, GGH, MYL12B, RPS15A, CFL1, LOXL3, TPM3, CA12, MYL6, RAB10, PAICS, PLAA, METAP2, IGF2R, HYI, TSLIG1, ASNS, AARS1, DOCK9, GALNT10, CDH4, CFI, FKBP9, TGFB1, PSMG3, NAPA, MSH6, UBE2T, UBE2K, VPS26A, GOLPH3, RRM1, PSME2, EGFR, PCNP, FUCA2, XYLT1, LIN7C, FLT1, HSP90AB1, IDI1, C3, DKC1, DPH5, CCT5, DSG1, EML2, EIF3A, POLE3, NDUFA8, RPL17, NOSIP, NCBP1, MIX23, CXCL10, CARHSP1, AFAP1L2, PRDX4, BSG, PMM2, CLN5, ETF1, CALU, FUT8, FKBP4, XPO5, ARF6, ECM1, EEF1B2, FLII, CORO1B, SMC1A, AEBP1, RP2, TUBB2A, PA2G4, OLFML2A, UBE2V2, THBS1, ANXA2, ACTR10, MYOF, LACTB2, B4GALT1, LAGE3, MELTF, ECHDC1, QPRT, GNAI3, SPON2, CLSTN1, EXOSC7, RPP30, PITPNB, RPLP1, RPA1, GALNT5, RTN4, EIF4A1, STOM, GOT1, RHOA, HSPA4, THOC6, GMPS, PSMG4, ICAM1, DDX39A, NRCAM, GSTK1, VIM, ARPC3, CMBL, F3, NUDT19, HYOU1, COLEC11, MESD, DNASE2, PRDX6, CLTA, EIF3B, PSMD11, CDC42, STK24, SIAE, UBE2I, C1QBP, UNC45A, MDH1, GMDS, ACTN1, EDF1, PPP1R7, RPS28, MSN, EIF2A, RPS3, ACAT1, PRDX1, KARS1, GSTM3, CLEC3B, S100A4, NCAPD2, PDGFC, MGAT2, EHD4, DDX1, PSMA3, DYNLL2, VTA1, PSMC2, NID2, NPEPPS, LGALS3, TTLL12, EPHA2, GLUD2, SF3B5, ILF3, PPA1, LRP6, ANKRD28, CAND1, ERAP1, FAHD1, TARDBP, LASP1, NME1, FHL2, HNRNPU, MBTPS1, MDH2, HDHD2, SF1, TRAP1, SLC1A5, HIBADH, IFITM1, GPNMB, ALCAM, GRHPR, PGD, USP7, CHMP5, SELENBP1, GSTP1, ASMTL, RBBP4, GNPDA1, SRP68, SPTBN1, TIMP1, CLU, AHSA1, CARS1, SFRP1, RPL36, GAPDH, COL11A1, PTPN11, CMPK1, AACS, CSF1, VASN, XPOT, DUSP3, GANAB, DNPEP, COMMD2, DR1, EIF1B, UBQLN1, TAX1BP3, ACTR2, HSD17B10, RPL7, SRPRA, ACAT2, PARK7, MYH10, DMD, PPM1F, SLK, HRNR, PYGL, MTHFD1, STXBP1, MAPK1, MRI1, PYGB, JUP, SERPINA1, KCMF1, MANF, VPS33A, DDX6, PHYHD1, CNOT9, LZIC, AHCY, ATIC, GIPC2, RPL4, COPS3, ZC3HAV1L, TRIM28, IPO11, SOD3, SSB, MARCKS, OLA1, SERPINF1, PPM1G, RFK, GLRX, S100B, RPS27A, CREG1, EFEMP1, PRKAR2A, LRPPRC, GAS7, PSMC6, PGK1, RAP1GDS1, C9orf40, HSPA13, GPC1, PAIP2, RAB14, HAPLN3, VAPA, MT2A, ZG16B, PSME3, DLD, GLRX3, G3BP2, RPS29, NOTCH2, SH3KBP1, PTPRK, PURA, GALNT2, SF3A2, RPS6, PPT1, PSMB7, CSNK2A1, FARSB, TSKU, SEC13, PTPA, KIF5B, GRWD1, OSGEP, SLC3A2, PTPRF, TXN, SEC24D, ABHD14B, ACADVL, ETFB, XYLT2, CD9, ALAD, ISOC2, ACTL6A, PSMD13, FLNB, SND1, RPL29, DPY30, COMMD1, SCUBE3, SFN, PSIP1, VAMP3, PPCS, FMOD, ASPA, UBE2C, SEMA7A, NEO1, NUCB2, G3BP1, PMVK, SPAG7, NIT2, RPL13, GRN, UBA2, ESYT1, HSPE1, MRC2, SCPEP1, PSAP, CFH, MSLN, GLG1, CBR3, TUBB4A, CPVL, PEPD, SAR1A, PVR, NUDT21, SYNCRIP, APP, RPS16, HNRNPC, DDX46, TXNDC17, DYNLT1, QSOX1, UGP2, LAMA5, CPA4, CAST, SH3BGRL3, MOB1A, SERPINE1, GALK1, C1S, SNRPA1, SF3B1, ITIH5, GBE1, GCLM, EEF1D, PPA2, COL9A3, SRM, CASK, SMARCC2, LDHA, PRPF4, LUM, PICALM, EPRS1, COPS2, PODXL, CCT3, FAM20A, XPO7, ACY1, HMGA1, COPE, DPP7, SNX3, SEMA3A, S100A10, SH3GLB1, DIS3, AKR1C3, NR2C2AP, SRSF7, RIGI, NPM1, GET3, PAPPA, TUBB, CSF2RA, UBE2V1, RPS15, COPS5, SERPINB2, TPD52L2, HLA-DRB1, EIF3J, AP2A1, LOXL4, RPL21, GART, ANXA3, HSPG2, PRPS1, PDGFRL, CHI3L1, PTBP1, EPN3, ELP4, CACYBP, HOMER3, NAGA, NCAPG, PYGM, BCAT2, NDRG1, PHF5A, DUT, CAPRIN1, CLIC4, RHOC, APEX1, GSTM5, AZGP1, CALR, NUDT1, NOG, SEMA3B, CTNNA1, EIF3C, CKAP5, PSMD6, HTRA1, HINT1, EIF3H, SULF1, SDF4, NAGLU, GLA, UBA3, ABHD14A, OAT, FIP1L1, FTL, PSMD3, LAMB3, BCAS2, ATAD2B, UQCRH, PSMC5, IGFBP4, MAMDC2, NSUN2, ATP6V1C1, COX5A, HAT1, RDX, CDC37, NXN, ACO2, EHD2, BLOC1S2, TUBA1C, P4HA1, PFKL, EFTUD2, IPO9, SPARC, DCPS, SRPX, DNM2, NUCB1, NEU1, AKR1D1, SKP1, IL6ST, CAPZB, OTUB2, HEXB, ANXA11, PDLIM5, COL18A1, SF3A3, RPS18, IQGAP1, STRAP, HPRT1, MORF4L2, ALDH9A1, HEXA, MCMBP, PPP2R2A, RAB11B, ME2, UCHL3, CDA, PSMB10, ADI1, GLB1, ATP6V1A, HNRNPA3, SERPINA5, PDIA6, BPNT2, YWHAZ, PRDX2, MAP2K3, BTD, MANBA, CAB39, PSMD12, RPS8, EIF1, PDIA4, H1-5, TPR, TCP1, LSM3, WASHC5, NUP214, PEX1, SH3BGRL, H2AZ2, PNPO, EEF1E1, DDT, PRDX5, SAA1, HSP90AA1, GFUS, SRSF6, HABP2, VBP1, ENO2, DDRGK1, CAPZA2, SUGT1, PIN1, EFNB2, CTPS1, XXYLT1, SNRPD3, CDH11, AK1, CTTN, LTA4H, EIF3E, DCTN5, TACSTD2, S100A11, DNAJC10, PRPS2, NAXE, PRPF8, AAR2, RPL34, HADH, DTYMK, GAGE6, CADM4, PSMD14, VLDLR, TPM1, PDCD6IP, TOP2A, AIMP1, CCT7, HIP1R, PGPEP1, CSNK2A2, MATN3, EEF1A1, RGS10, GLO1, DCD, GDI1, COL4A1, CAP1, CYB5R2, PTGES3, PLS3, EEA1, MSH2, CTSZ, CDK5, USP5, EIF5, TWF1, PPP6C, CUL2, SUPT6H, RAN, CHST14, CDV3, CPSF6, RFC4, EIF4B, AP3M1, CCDC80, SOD1, SEC24A, HLA-B, RPS14, ECPAS, SURF4, RHOG, EDIL3, SUMF2, SLC2A1, TSNAX, NAA15, COL6A3, SPOCK1, ATP6V1E1, CSRP1, FBLN1, TPM2, PCDHGC3, EIF2S1, PSMD7, C2, GTF2I, GPI, LARS1, ANP32E, YWHAE, GM2A, DNAJA1, ATP5F1D, VCP, UPP1, YWHAG, DDX3X, PROS1, STK10, DDX42, PTGR1, LIF, NUBP2, SET, TXNDC12, TUBA1B, MATN2, ERP44, ARHGDIB, CHMP3, SERPINH1, ACOT1, ASAH1, FABP5, DCPH1, AGL, C11orf68, SRI, AP1S1, REEP6, CAPNS1, FLRT3, POTEE, GNE, MCFD2, RPS12, BAG2, RPL7A, FLG2, ABCF1, IGFBP7, VPS35, AIFM1, GSR, CAT, PSMB2, KPNA3, RRM2B, PAGE5, COL1A2, LAMP2, CLEC11A, HSPA4L, MFGE8, THOP1, PDXP, PAFAH1B2, SRSF3, P4HB, PAFAH1B3, EXOSC2, DIAPH3, PCOLCE, HDAC2, EPDR1, NANS, GRPEL1, EFHD2, FEN1, ATP6AP2, HEBP2, SF3B2, CTSS, LAP3, HNRNPF, ARSA, ENO1, RCC1, ADAMTS1, CDH13, COL6A1, ACYP1, DCTN2, S100A8, RAD23A, CSTF2, LMNB2, RCC2, B3GAT3, MMP2, VPS37B, GCNT1, SAFB, SORT1, SERPINB1, AP3D1, B3GNT2, CTSF, INPP1, CNP, SGCE, DNAJC3, PPP1CB, CLIC3, PSMB9, TXNDC5, SCFD1, AP1M1, S100A1, LSM7, GTF2F2, C1R, AGA, PHGDH, NGFR, SHMT1, FKBP10, COL14A1, WBP2, MCM3, RPL12, CORO1C, ANOS1, ACTR1A, ECI1, LAMA4, C19orf33, UBE2S, CD2AP, EEF2, ARF4, ETHE1, CTH, LDHB, PPP1CC, RFC2, SMC2, NEDD8, ACTB, RUVBL2, EIF3L, REXO2, CAPZA1, ATP1A1, THOC2, NEDD4, RPAP3, PIN4, SERPING1, ROBO1, UBE2L3, NMT1, TCP11L2, PCMT1, IFIT1, CHMP1A, SARNP, ERP29, UBA7, U2AF2, SAMHD1, APLP2, TPP1, RNPEP, KYAT3, EIF5B, TXNL1, TGFBR3, DBI, VASP, PRDX3, TUBA1A, ABRACL, COL5A2, CYFIP1, POLR1C, CNN3, IGFBP3, RPS6KA3, PRMT5, IRF3, SCRN1, RPS19, SIL1, SRP19, DDAH1, THBD, NUTF2, CAPN2, SMC3, RPS10, ADAMTSL1, PPIL4, ATXN10, HYPK, KCTD5, ADAM15, DDX39B, PTK7, TPMT, VEGFA, ACTC1, ADAM12, EIF3M, LY96, IFIT3, RPL19, FUS, NAA10, GRB2, CPNE1, PSMA1, CSDE1, RPL8, PCSK9, PDLIM1, DYNLRB1, RPS2, ADSS2, CALB2, MYL1, NUDC, INF2, OTUB1, FSCN1, PGM1, CA11, SNAPIN, RPL3, CSTF3, CST2, FREM1, TYMS, TPRKB, PDGFA, FSTL1, UBLCP1, PRPF19, DNAJA2, NRP1, HNRNPA0, MCM6, MIEN1, LYAR, S100A3, CTBS, NPM3, ARL2, AP2M1, SLC7A5, TTC9C, RSU1, RBM12, MATR3, SGSH, B4GALT3, POGLUT3, NAA25, RUVBL1, HNRNPA2B1, CAVIN1, GNAS, OSTF1, RPS4X, ILF2, VAT1, PFN1, SNRNP70, CST6, S100A7, ACOT7, TRA2B, HDGF, NONO, MX1, CCN1, XRCC6, AKR1A1, CPE, NAMPT, LSM6, MET, RPL23A, UCHL5, RTCA, RCN1, DAG1, EIF4G2, EXT2, PXDN, VPS29, AKR1C1, SF3A1, FTH1, PDCD6, PPIH, IPO7, S100A13, PGP, BUD31, WDR77, QDPR, EMILIN1, LTBP1, COG5, NQO2, OPLAH, CAPG, DHX15, HSP90B1, TTR, PCNA, RNH1, YKT6, MGAT5, NENF, RPLP2, HNRNPK, ACTG1, B4GALT5, ABCF2, ISOC1, TUBB8, EIF4H, IARS1, GUSB, LUC7L2, DNAJB1, DDAH2, DRG1, PPIF, NRDC, TIMP3, PLAT, POFUT1, OAF, PAFAH1B1, CUTA, GSN, SNRPF, SNRPE, LRRC59, TUBB6, DHPS, SORD, EXOSC8, SNX24, IDH1, RPS7, HK1, ACP5, CSTB, LTBP3, NHLRC2, COPB1, PPIB, NAGK, PSMB4, EIF3I, GLOD4, ADAMTS15, POLR2D, ECE2, COASY, TJP2, SDCBP, FBN1, CTSB, AARSD1, DYNC1I2, HNRNPH3, RO60, AP2B1, LRRC20, TIMP4, COPS8, NAA20, LSM2, LGMN, PSMB3, GNA13, ATP6V1G1, RTN3, LCP1, SERBP1, TNFRSF11B, WDR1, COPA, CDC73, DPP3, MAT2B, GALE, LAMA3, UTP20, PUF60, ACO1, TUBB3, LGALS1, CNDP2, IGFBP6, IAH1, TINAGL1, TRIM23, CKS2, CD276, ABHD10, STAG2, PSMD1, CRK, MRPL12, ATP1B3, CNPY3, PRKACA, ACTBL2, GFPT1, SQSTM1, DDX17, DSP, MAPRE1, SHMT2, CEMIP2, PYCARD, MAN2B1, RPL10A, TGFB2, TBCB, PSMA7, H1-2, PEBP1, PPIE, NHERF1, TFRC, SPTAN1, TGM2, NUCLEOLIN, MAP1B, PRKAR1A, HLA-A, TUBB2B, ANKFY1, EIF2S2, GINS3, PTPRS, RANBP1, MCM2, CANX, FUBP1, PCBD1, CFL2, ZNF185, CHMP4B, PSMF1, RRAGA, PKM, LIPA, NUDCD1, COL4A3, TPM4, FKBP2, HMGB2, NRP2, COL4A2, LGALS3BP, XRCC5, ANXA6, MMS19, H2BC26, ARFGEF1, FN1, TNFRSF10B, VCL, AK3, ARF1, PLS1, ADRM1, SMARCA5, STAT1, FGL2, CLSTN3, ALDH16A1, ARPC1B, PEF1, ISYNA1, SNRPD2, DOHH, APEH, UFM1, IDE, EIF3K, VGF, LSM1, GPC6, ENOPH1, FDPS, IDS, TRIM25, SEPTIN9, EIF3F, LRP1, EPS8L2, CBFB, RPL11, LAMB2, EXOSC6, RBX1, NUP37, PSMB8, C17orf75, LGI3, UBE2L6, CCN2, AGRN, ADK, TXNRD1, MYG1, ARPC5L, GALNS, COPZ1, TWF2, PROCR, DARS1, RPL14, GSTZ1, NAE1, SRGN, BLVRA, SERPINE2, URM1, EOGT, XPO1, PDCD5, RPRD1B, IL18, PRSS23, FBP1, PSMD5, KTN1, UGDH, MGAT1, RBBP5, GMPPB, CNN2, SGTA, EWSR1, TLN1, STC2, MINPP1, PLCB3, CRTAP, DDX5, LRRC15, CST7, MAN2B2, NGDN, TNPO1, TIMP2, PARP1, ECHS1, PEA15, RPS9, MCM7, SCP2, HUWE1, PPP1R14B, TPD52, PGM2, CTSK, PTGFRN, MAN2A1, IFI35, FIS1, YARS1, NARS1, SNU13, GDI2, DNMT1, CCT2, ACAA2, IGF2BP1, PAPSS1, XRN2, B4GALT4, PABPC4, HSPA6, BGN, LRP5, MYH9, LAMC1, SEC22B, PPIL1, APRT, PPME1, TUBB4B, NME1-NME2, RNASE4, CCT6A, LYPLA2, RAP1B, KIFBP, TPT1, HSPA8, AKAP8, CTNNA2, GNB2, STAT3, IFI30, TXLNA, DTD1, PPP2R5D, CD40LG, UFD1, PTER, GMFB, GGCT, HBB, GNB1, SNX12, HINT2, PIR, IGFBPL1, HEBP1, RAB2A, MCAM, NUDT5, EIF5A, G6PD, PSMA2, FKBP7, CD109, SEC23A, PSMC1, ECH1, PRRC1, TGFBI, RPS20, YWHAQ, KPNA2, APOD, STC1, DCUN1D1, DERA, RPL18, MCM4, PDIA3, CTSC, DPYSL2, NFU1, ARPC5, EIF3G, EXT1, EEF1G, MAT2A, AHNAK, GOT2, AK2, PAM, NIPSNAP3A, ERVK3-1, POLR2E, SERPINC1, MED8, NDUFAF2, PLOD1, PRKCSH, TCN2, SPR, DBNL, CTSH, CST3, UAP1, PFDN6, PFDN5, MMP14, THBS3, PDZD11, ARCN1, DCTPP1, SHPK, CALD1, ITM2B, CCDC22, SUPT5H, CLASP2, PDXK, WDR12, NUDT2, SEPTIN11, GNPTG, HNRNPA1, OXCT1, H2BC13, HARS1, PSMB1, RAB1B, ACTN4, CS, RCN2, IPO4, TRAK2, ELOB, GALM, PPP5C, SERPINB6, NT5C2, EIF6, MVP, C1orf50, FTSJ3, SEC24C, NES, SRGAP2B, UGGT1, LDLR, AKAP1, SERPINI1, ATP6AP1, ACP1, USO1, PLTP, LCN2, PGLS, PSMA5, CST4, GUK1, KYNU, ABCE1, BICD2, ATP1B1, JAG1, NIF3L1, SERPINA3, TNFRSF21, KPNB1, GNS, GORASP2, CPPED1, PTPRZ1, LSM5, FLNC, SPIN3, ARFIP1, GIPC1, PSMA6, ADPRS, ENPP2, SEPTIN7, VAMP7, PSPC1, GCN1, CNBP, SAAL1, COPG1, MRRF, VARS1, ALYREF, ISG15, DSG2, COMMD8, CTHRC1, ITGA3, CAVIN2, KDM5A, RAD1, DENR, CUL1, SH3GLB2, PPP2R1A, PSMD10, ACSS2, SRSF1, BAX, PLPBP, ALDOA, BMP4, PHPT1, S100A16, UBE2N, ARPC2, SLIT2, OGDH, FADD, DYNC1H1, GIT2, RPS25, LAS1L, PPP6R3, TKT, PUDP, NCKAP1, RAD50, EIF2B2, INHBA, BANF1, PLEC, PYM1, CSNK2B, HNRNPM, EIF2S3, HNRNPH1, TIPRL, SF3B3, CA13, CEACAM1, LOX, MRFAP1, AAMDC, PSME1, WASF2, COTL1, PFKP, PC, NNMT, TUFM, RPA3, ERH, HSPD1, LAMB1, EXOSC4, VPS28, RAB21, TRIP10, CLTC, TOR1A, UBA1, ABHD11, RPL28, NHERF2, TMSB10, UBE2A, AIDA, NUDT16, NT5E, SEC14L2, RACK1, HMBS, MSRA, AIMP2, CENPF, PGM3, ATP5F1A, PTPRG, NID1, ACBD3, PNP, PLIN3, SERPINB9, PSMD2, KHDRBS1, NPC2, RAB7A, TPP2, PFKM, PFAS, TBCD, EIF4E, PSMB6, PSG1, EIF2B1, COL6A2, IMPA1, ZYX, LMNB1, A2M, PFDN4, MAGOHB, RPS27, CPOX, CAD, DSTN, MMP8, CP, SUCLG2, NHP2, COPS7B, RALY, UXS1, ANXA1, CTSD, ATP6V1F, GAA, FLNA, ADA, DNAJB11, SMS, COL5A1, IGFBP2, ITGB1, UROD, HMOX1, RANGAP1, COL1A1, ARHGDIA, RBM3, EMD, CSPG4, COPS4, FAM50A, STIP1, NQO1, POFUT2, ME1, CUL4B, ANXA4, APOE, ADAM10, CZIB, CDH2, AGT, USP15, TCEA1, NIT1, HPCAL1, MYL12A, FAM20C, CSE1L, NOMO2, GAS6, RPS11, PRCP, LOXL2, SUMO2, HNRNPD, RABGGTB, RPS13, PSMA4, ATP5F1B, PCBP2, ANGPTL7, TOR1B, DCTN3, MICA, PTPRM, TFG, CADM3, DNAJC9, ZNF207, CCT4, GSS, CHD4, ALDOC, CTNNB1, SNRNP200, HDLBP, HSPA9, UBE2M, LSM4, PSMD4, PSMD9

Column: supp_gad.301937.117_Supplemental_Table5.xls-S5_MEL-LMSS-DOWN-Unnamed_1
Caption: Supplemental Material
Genes (89): ACO1, PTPRK, OXCT1, TGFB2, MMP2, ALDH1A3, FLNB, MAN2A1, C3, GDA, DMD, GNAI3, MYH9, ABHD10, HINT2, VCL, CDH13, OLFML2A, EPN3, NRP1, ISOC1, LUM, CORO1C, DKK1, PAPSS1, NOL3, SEMA4B, GBE1, TPM4, TGM2, SPOCK1, RPL30, CCL2, GALNT5, COL7A1, IGFBP7, PZP, SERPINB2, SOD3, CPSF6, INHBA, NGFR, ANXA1, SOD2, CSNK2A2, CALD1, PFKP, ITGA3, CSF2RB, MMP8, VEGFC, ECI1, CCDC80, CHI3L1, UBE2K, EFNB2, CAPRIN1, CSNK2A1, HLA-A, NSFL1C, PRPF8, LOXL2, TMPO, CPA4, CNN2, CLU, IGFBP6, LCP1, LRRC15, LSM1, CLSTN3, SYNCRIP, FLNA, ECHS1, PRKCSH, THBS1, SCFD1, ABHD14B, JUP, AP1G1, MCAM, ANXA3, CXCL8, VASN, RPL19, STC2, YBX3, HNRNPA3, EXT1
